Paper: PMC1851401
Gene lists read by software from the paper's tables and supplementary files (Rummagene). Names were converted to human gene symbols, whatever the organism studied; row order is not kept.

Column: bcr1637.nxml--Gene
Caption: In total, more than **1**  Somatic alterations by region in breast cancer re-sequence analysisTP53aGATA3aCAV1CDH1ESR1FBXW7FOXA1FOXC1FZD7MYBL2PIN1RB1CC1RERGSTK6bTP53I3XBP1
Genes (15): CAV1, CDH1, ESR1, FBXW7, FOXA1, FOXC1, FZD7, GATA3, MYBL2, PIN1, RB1CC1, RERG, TP53, TP53I3, XBP1
